Source: Rummagene, which extracts columns of genes from supplementary tables. Genes are given as human symbols even where the study used another organism, and not in the table's order.

Genes (9): ADCY3 ADCY4 ADCY6 ADCY2 ADCY8 ADCY9 ADCY5 ADCY7 ADCY1
Column: main.nxml--Notation
Caption: . The statistics of the top 10 most frequent activity chains are presented in **Table 2**  Top 10 most frequent activity chains selected from the NHTS 2017AC1AC2AC3AC4AC5AC6AC7AC8AC9AC10

Paper: PMC8418203
